Paper: PMC7904772
Source: Rummagene, which extracts columns of genes from supplementary tables. Genes are given as human symbols even where the study used another organism, and not in the table's order.

Column: 41398_2021_1267_MOESM4_ESM.xlsx-Anti-depression_drugs-Primary_targets
Caption: drugs, including drug name, DrugBank ID, and target proteins, are shown in Supplementary Table **S3**  Supplementary Table S3
Genes (113): HTR1B, SLC22A5, OPRD1, DRD3, GABRA6, GSTP1, MAOA, ADRA1B, CHRM3, CHRM1, CYP1A1, UGT2B10, HTR1D, GABRG3, ABCB1, GRIN2C, KCNH6, GABRG2, ORM1, PGRMC1, OPRM1, HTR6, HRH4, KCNH1, DRD2, BDNF, GABRP, CHRM5, ADRB2, CHRNA2, KCND2, GPT, HTR2C, GABRA5, SLC6A2, SLC22A1, GABRA4, DRD1, ABCG2, NTRK2, KCNQ3, KCNA1, CHRNA3, GABRB3, GABRD, GABRG1, GABRB2, FMO3, ADRA1A, GRIN1, SLC22A2, ADRA1D, SMPD1, PTGS1, HTR1A, HTR4, OPRK1, UGT1A4, MAOB, SIGMAR1, SLC22A3, GPT2, EEF2, HRH3, SLC6A3, GRIN2A, AKR1B1, DRD4, DRD5, GRIN3B, HTR7, ADRB3, NET1, CHRNB4, ABAT, CHRM4, HTR3A, HTR3B, KCND3, GABRE, GRIN2B, KCNH2, GRIN2D, ADRB1, GABRA2, GRIN3A, CYP1A2, ADRA2C, ABCB11, HTR2A, HTR2B, HRH2, AOC3, ALB, GAD2, SLCO2B1, SLC6A4, ADRA2A, CHRM2, GABRQ, GABRA3, HRH1, CYP2E1, HTR5A, KCNH7, HTR1F, SLC22A4, NTRK1, GABRB1, KCNQ2, CKS1B, ADRA2B, GABRA1

Column: 41398_2021_1267_MOESM4_ESM.xlsx-Anti-anxiety_drugs-Primary_targets
Caption: drugs, including drug name, DrugBank ID, and target proteins, are shown in Supplementary Table **S3**  Supplementary Table S3
Genes (70): GABRR1, GABRA2, ADRA2B, HTR1A, CYP1A2, SLC6A3, GABRA3, GABRB2, HTR1D, ADRA1A, HTR3A, HTR2A, UGT2B7, ADRB2, ADRA1B, PTGS1, ADRB3, HRH1, CHRM3, GABRA4, HTR6, DRD1, SIGMAR1, GABRD, ORM1, HTR1B, GABRA6, ADRA1D, SLC6A2, ALB, HTR1F, CHRM4, HTR2C, KCNH2, GABRG3, PGRMC1, ABCB1, CHRM2, CYP2E1, ADRB1, HTR4, UGT2B15, GABRE, TSPO, GABRG1, MAOA, GABRB3, MAOB, GABRB1, HRH2, CHRM5, HTR3B, DRD5, GABRA5, GABRP, SLC6A4, GABRR3, HRH4, UGT1A9, GABRQ, GABRR2, HTR2B, ADRA2C, ADRA2A, GABRG2, HTR7, CHRM1, GABRA1, DRD2, ABCG2
